Source: Rummagene, which extracts columns of genes from supplementary tables. Genes are given as human symbols even where the study used another organism, and not in the table's order.

Genes (17): KRT19, KRT10, KRT5, KRT1, KRT24, KRT25, KRT20, KRT4, KRT7, KRT16, KRT23, KRT9, KRT3, KRT15, KRT18, KRT14, KRT17
Column: 41598_2023_49968_MOESM1_ESM.docx-2-Items
Caption: The results revealed that respondents had a high knowledge of COVID-**1**  Supplementary Tables

Paper: PMC10766613
